Paper: PMC7610464 (part 2 of 2)
Gene lists read by software from the paper's tables and supplementary files (Rummagene). Names were converted to human gene symbols, whatever the organism studied; row order is not kept.

Column: EMS118445-supplement-Supplementary_Tables.xlsx-TableS26_protein-mapping-Unnamed_2
Genes (2087): NGFR, GPR135, FGG, ICAM5, AMHR2, GRIA4, PCSK1, ARL3, MBL2, BPI, SMAD2, PILRA, EDF1, POR, NR3C2, NRP1, PPIH, FGF12, AGFG1, M6PR, CNTN1, XPNPEP2, SPATA20, DPP4, TIMP3, HPGDS, B4GALT2, TBCA, SOD1, RASA1, ATP2A3, GRID2, BGLAP, TNXB, HS6ST1, ANGPT1, AMH, METAP2, PRKAA2, HMGB1, ZAP70, KRTAP2-4, PDXK, OSMR, NID2, TFF3, PSPN, ENTREP1, ESD, ADGRF1, MAN1B1, RGS19, FGF9, SIGIRR, IGF2R, HJV, YWHAQ, S100A4, PTH2, STAT6, KIT, SELENOS, IL31, ATF6, MMP8, NTNG1, GSTM1, FJX1, OLR1, FCN3, CD86, TNS2, PAM, PTPN2, VEGFA, PSMA6, KMT2D, SST, ULBP2, CD207, LYN, ADSS2, LCMT1, EPHA1, CFL1, PCBP1, SLAMF6, CLEC1B, GPT, C1QTNF1, FCRL4, RGMA, CEMIP2, CLEC5A, FLT4, SYNCRIP, THBD, EFNB3, SIRT5, DSG1, TNFRSF18, MB, PTPN9, C7, CRLF1, HNRNPDL, AGR2, IGFLR1, ALPI, SRC, MUL1, PDGFRL, VCAM1, SIGLEC11, ART4, IL1R1, TIRAP, CARD19, PDE11A, PCSK7, RNASE3, IL18BP, LY6G6C, UGT2A1, NDRG4, CTSZ, COLEC11, CCL4L2, TSLP, GZMM, DSC2, CCN2, CD200R1, FUT3, ENPP7, CLINT1, PDPK1, EIF3G, COLEC10, H1-2, NUDT12, PAK5, LAG3, DKK1, RNF13, CAMK2A, CLPS, EIF3J, STAB2, CD200, NPFF, LIF, CCL21, EVI2B, SPOCK2, PCDH10, NUDT9, FUT9, COLEC12, SKP1, CDH13, PLAAT4, MUC16, TFRC, MPG, TNFRSF17, CCL14, CHI3L2, AHSA1, PRSS22, RAB26, SEPHS1, SPINT2, PRSS1, TMEM87B, PTPN1, NAPB, CTSD, SPINK2, ITM2A, PGM1, PRRG1, JAM3, CDH2, LYZ, IL17RC, BCAM, NSDHL, AKR1B1, TPM1, LONP1, ARK2C, GLTPD2, IL10RB, TNFSF8, SIRPG, KMT2C, DNAJB14, RPN1, GSN, CTRB1, ACVRL1, KCNIP1, AMBN, ARHGDIB, NTMT1, CDH6, PRKCB, DEFB1, PAFAH1B2, SSMEM1, TGFB3, ADSL, ISLR2, CST8, CSMD2, NLGN4X, SIGLEC9, CDC42BPA, GNMT, QDPR, APOE, RHPN2, QPCTL, TCN1, COL23A1, GP6, BCHE, SPINT1, FCN2, STMN3, HSP90AB1, ENTPD5, YWHAZ, TNFRSF25, LPA, MRC2, LDOC1, TOP1, LRTM2, POGLUT3, EDA2R, KLK13, ALOX15B, STX8, STAU1, IL3RA, EIF4G2, C1QBP, ANG, BGN, CUZD1, ANGPTL1, BMPR2, LILRA4, FARS2, ERLEC1, TMIE, CSF3, ESAM, PLA2G12B, MAP2K3, RELL1, CD40LG, CCL4, BCL10, CTLA4, CASP3, FGFR2, PRKCA, PECAM1, ICOSLG, SNAP25, CHKB, WFDC3, GDF11, DTX3L, RAP1GAP, MAPT, NCOA2, LRRTM3, NTF3, LHB, IL20RA, DCTPP1, CCN6, PSAPL1, ASIP, CD80, ANK2, HSPA1A, LPCAT2, SMAP1, LY9, GFAP, IL17RB, CADM3, EGFR, TLR4, CST2, CA9, COA3, GCA, SEMA6A, HBZ, PPIF, ERAP2, FN1, IL12A, TNFRSF13C, DEFB105A, CPB2, KLK14, PRKCSH, CRTAM, CREG1, CHST15, CHEK2, TCN2, STX1A, GP5, ENTPD1, OCRL, IL23R, PARP16, MIF, APP, SPACA3, USP8, NME2, ESS2, DUSP4, FCGR2B, POFUT2, EDAR, NRCAM, FABP1, LILRB5, CST4, DHX8, EWSR1, CPVL, USP25, OAS1, FSTL4, EPHB2, HGF, CHIC2, GNAI3, TPO, NPLOC4, ANAPC7, CD109, CTSB, SEMA4D, COX4I2, PLCG1, PTPN7, FAM171B, TMPO, SIRPB1, FUT5, ITGAV, IFNL2, GH1, COL11A2, VPS4A, ACAP2, PF4V1, PDE5A, PTK2, UCHL1, COLGALT1, PLXNA1, LGALS2, FCN1, CHST9, IST1, IGLL1, CRHBP, DEFB119, PSD, CASP2, GNRH2, NXF1, MAP3K3, AARS1, CTSA, APEX1, IL24, NSF, SFTPC, PDE4D, DCTN2, CALB1, ARTN, CDC42BPB, RGS8, EMC1, NDUFB4, DDR2, HSD17B10, GPNMB, HBEGF, PDCL2, CACNA2D3, SECTM1, SERPINA12, SURF1, KLRK1, RMI1, GPI, CCNB1, INHBC, MILR1, PIM1, ALPL, ELAVL1, PCDHA4, CFP, B4GAT1, ADH1B, LGALS4, TGFBR3, NEURL1, KLHL13, GP1BA, IFNG, ARF6, ENG, CYTH2, PPY, ALCAM, MAPKAPK2, IL19, OSBPL11, ADGRE5, SPG21, ACAN, RPL30, PTGFRN, TREML4, TK1, C1QC, BMPER, RPS4X, RAD51D, C14orf93, FGR, CCL27, FAH, GZMA, GSTA3, SLURP1, GXYLT1, VTA1, PSMA2, CA6, ADAM23, CAPG, FGF20, CXCL6, SIRPA, C1QTNF5, FAM174A, LYG1, STC1, QSOX2, C8orf33, TNFRSF1B, GMFG, ABHD14A, FTL, POLR1C, CDSN, SULF2, MGP, RHOA, RSPO2, NAGK, LDHB, TMEM132B, OPALIN, TP53, CRIPTO, BRICD5, COL8A1, POFUT1, SMAD4, FLT3, PLA2G7, NSG2, ASAH1, CDH5, TLR2, CPZ, TMEM59L, IL20, TNNI3, PPP3CA, ANGPTL4, TSNARE1, PDZK1IP1, VPS29, PABPC4, STK16, CBR3, C1QTNF9, ERBB4, LDLR, GRP, CPB1, ELANE, APOA1, ADGRF5, NACA, PRL, AHSG, CXCL16, MSR1, POGLUT1, GLCE, RIC3, PIK3CG, FGF17, CST3, EPYC, UBE2N, DIABLO, ARHGAP30, IL1A, TRA2B, LRP1, C4A, DYNAP, MFGE8, IL1B, CETN2, CRLF2, SEMA5A, KNG1, ALDH3A1, ABL2, FNDC5, NHLRC3, GPC6, F2R, UFC1, RARRES2, DMP1, FCGR3B, CDH12, ALB, CCL19, CXCL12, NUDC, ICAM3, CX3CL1, MMP17, PDIA3, SET, FAP, IFNA2, VEGFD, PPP2R3A, IGF1, CD300C, SERPINE1, SERPING1, DSC3, ST3GAL1, CDNF, RMDN1, UBE2I, GBP6, WFIKKN1, GPC5, GDF2, KLK3, F5, RNF128, GREM1, F8, RPE, SCGB2A1, SCARB2, BMPR1A, F2, TPSG1, STAR, FABP5, CA1, GZMH, MAPK1, NDUFS4, CPXM1, CYP3A4, NAMPT, CDKN1B, SOCS3, CRK, ANXA6, ORM1, IL17RA, H6PD, SCIN, TYMS, ASAH2, IL7R, HDAC8, IL37, BPIFB1, ESM1, PES1, SRXN1, IL27, PLA2G10, KCNE5, HBQ1, HDLBP, RTN4, SERPINA9, IDE, STX7, YES1, TNFRSF19, MAPK13, IL13, AP4M1, GSTA4, LAMC2, CCNC, TXNDC12, JAKMIP3, FAM20A, TPT1, IL4, SPTAN1, NRP2, IL7, CAT, EHMT2, CXCL10, ARSA, SLPI, OLFM4, LRPPRC, SVEP1, IL6R, MYCT1, ALKAL2, CD59, IL1RN, EIF1AD, PDE2A, PSMA1, SSU72, CFC1, IFIT3, LCT, IL2RA, CMA1, FURIN, CTSG, DDX39B, PRKACA, CRKL, APOA5, PCDHGC5, BOC, CD34, DOCK9, NME1, IL22RA1, CAMKK1, CADM1, EREG, AZGP1, FKBP14, FAM163A, MAD1L1, TEX29, KRT18, CD209, CRISP3, FER, ASGR1, KIRREL3, P4HB, PRTN3, CPM, PRXL2A, FAM151A, PGAM1, TGFBR2, PTK2B, DKK3, ERP44, REPIN1, THSD1, GFRA1, C3, IMPDH2, UCMA, NCR3, COXFA4L3, GZMK, MMP14, KLRC3, PROS1, CRYBB2, IL5, CA3, BPNT2, REG1A, BIRC5, KLKB1, HSPD1, TNFRSF1A, TAPBP, AK1, MAP2K4, NTN4, NAT1, GPD1L, PFDN5, TPSAB1, H2AZ1, SORCS2, GDF5, PLXNB2, TXNRD1, NSFL1C, GOT1, MTRF1L, ATP4B, ZNF18, DCUN1D5, ELL, TIMP4, SCARA5, HAVCR1, IL17A, MXRA7, CD48, EIF5, SERPINA3, PDGFRA, CDK5, CNTF, CASP10, RABEPK, RPSA, UBE2L3, PDCD1LG2, SLC5A8, C11orf68, CD84, PPIA, NELL1, VTI1B, FLT3LG, GPLD1, PDGFA, NMT1, HAT1, ARID3A, NOG, KLK4, KPNA2, PPIE, GAL, PDCD5, NPTX1, MAPK14, PRKCZ, NTRK1, IL12RB2, IFI16, PLAU, CCL1, FAM241B, PIN4, CD27, KIAA2013, ERVV-1, SEPTIN10, NUDT16L1, LGMN, LYVE1, ARFIP1, MRM3, INHBA, SLITRK5, FETUB, NAALAD2, SLC27A2, MASP1, ANXA10, CHMP3, PLAUR, SERPINF2, ADM, CDH3, S100A13, XXYLT1, ART3, FAM20B, PSD2, UAP1, PMEPA1, SPINK6, XPNPEP1, EZR, EFEMP1, TNFSF18, EDN2, CREB3L4, IGFBP1, ERBB2, ERMAP, SSRP1, PRSS2, VCY, GNPDA1, CSTB, MTHFS, MMRN2, ZP4, HCK, HAAO, CXCL13, LAYN, KRAS, MST1, RBM39, DEFB112, EIF4EBP2, CLEC2D, C5, APOD, IL6ST, ARRB1, PCDHB2, FSTL3, RIGI, MAN1A2, CBX5, FAM3B, PRB4, FRK, PPBP, VPS4B, HBA1, MIA, SCARF1, CCN3, PIGR, PLA2G1B, L1CAM, PRSS27, TMED10, IL22, ARHGEF1, ARSK, SEMA3E, SPACA7, SOD3, PTPRH, PLG, RSPO3, CTSL, CCL5, NRXN3, RNASE6, UBL4A, IL17B, ENPP5, MICALL2, FGFR1, NXT1, MICOS10, TOLLIP, CPE, TNFRSF11A, HNRNPM, ST6GALNAC1, KIAA0040, ETHE1, KRTDAP, CNTN2, NCK1, CD22, PDGFRB, NADK, TFF1, F7, SEMA3B, ACP5, SPOCK3, SFRP2, SIGLEC6, SERPINA1, TGFB2, HMGCR, SPARCL1, SHBG, NMRAL1, ISG15, ERLIN1, STAT1, IDO1, MMEL1, RAC1, FGF10, FAS, RFXAP, ASCC1, ACP2, CHRDL2, FGF16, C3orf18, MGAT4B, CD36, PCDHB10, PENK, MANBA, SCT, APMAP, CSF1R, SBDS, ICAM4, TAX1BP3, PROK1, PLXNC1, RAD51, HLA-DQA1, GC, PUF60, DYNLL1, VIP, CAMK2B, NRXN1, CAPN1, BCL2L1, MAPK3, NAPA, CCL28, KCNE2, CTSH, DSG2, RBM24, CCL11, TNNI2, CDHR1, DGKB, ACYP2, POFUT3, LCP1, SPRING1, TEK, ARHGAP25, PDIA5, HRG, ADAMTS15, LRIG3, CHGA, RPS27A, CHL1, GZMB, CDH15, NGF, CEP57, PON1, SAP18, NUDCD3, CNTN5, MAP2K2, SCARF2, SMOC1, C2, TREML2, CBFB, TNFSF4, AMELX, IL18, CSNK2B, MCTS1, LYZL2, AIFM1, RNASE1, SFN, APOL1, ERO1B, CTSE, LGALS9, SPARC, MPO, COL15A1, SKIL, AKR7A2, LPO, RAB35, HLA-DPB1, LILRB1, EXOSC3, FKBP6, EGF, TREM1, RPIA, AZU1, RETN, SPON1, SLC14A2, DLL4, BIRC7, PROC, MEPE, IL18RAP, PDE7A, LEP, WIF1, DOK2, LGALS3BP, GRB7, TKT, HEMK2, CD300A, MMP16, CCL2, ITIH5, ANGPT4, IL22RA2, CCL18, AIP, FST, CD3E, SHH, DCK, PRKAR1B, CD70, DNAJC19, ACY1, DRGX, KPNB1, GOLM1, IL12RB1, NBR1, MMP9, TMEM190, TIE1, GSTA1, PPIB, PDK1, STIP1, SIGLEC1, LEMD1, TPST2, IL1R2, ITIH1, ISOC1, CPA4, CRP, UROS, ESR1, PNLIPRP1, SCGB1C1, LIPN, STAU2, PNKP, NR3C1, DPP7, MED4, INSR, IL10, DDR1, MED1, PSG5, CCL16, ADGRE2, PCOLCE2, VSIG2, ROBO2, NAP1L2, BRD1, FRZB, PAXIP1, GCG, PTGR1, PLK1, MAP3K7, TNFRSF21, ST6GALNAC2, PRLR, ST3GAL6, ELAPOR2, CPA2, H1-10, ITIH4, AIMP1, SIGLEC10, NTRK2, COCH, IL34, CTSS, IBSP, PDRG1, CLIC5, MDK, ACBD6, SUN3, OAF, CAPN2, AGRP, PATE4, MCAM, GNPNAT1, GCK, TNFRSF4, C6, FGF8, SYTL4, NID1, CST7, ADCYAP1, TNFRSF10B, PTGS2, MICB, PMP2, MAPKAPK3, RET, THBS2, CAST, RGMB, HNRNPK, CCL17, FCAR, POMGNT2, HK1, GRAP2, PRKG1, MSMB, APOF, RGS18, IL17F, CXCL8, CALR, PPP3R1, MT1F, HTATIP2, TNFSF10, UNC5D, PRDM1, CD5L, RAB14, TMPRSS15, C2orf66, RCAN1, PDXP, HNRNPAB, ADAM12, SLC25A18, PLA2G2E, TMEM132C, HDHD2, CTSF, STMN4, PTHLH, AXIN2, CCNA2, SERPINC1, PMVK, SERPINA5, CDY1, KIF23, GADD45GIP1, LILRB2, CBLN1, LEPR, TNF, LCORL, SLC6A14, TEC, PAPPA, ATP1A1, SNX4, CCL24, SCMH1, PSME3, GAPDH, APLP2, CBR1, FABP4, STMN2, CSF2, RFNG, GOSR1, CBX7, MDM2, PDE3A, COX6C, RELB, HP, GPC3, LAMB1, IL17D, FGFR4, TAC1, PPIL1, SIRPB2, STAT3, SUMF1, PNP, PRCP, PLA2G2A, VWF, DNAJC17, ITPRIPL1, PEAR1, JAG1, IGFL3, TACSTD2, MANEA, SYT11, COPS2, ALDH3B1, ADAM9, STX10, SULT1E1, WSCD2, PTGDS, PTPN11, TMPRSS11D, MMP12, KDR, CCL3, EIF4E2, DNAJB11, FAM177A1, ASPRV1, PSG9, TIMP2, GSTO1, PDGFC, AFM, OCIAD1, CSNK2A1, SERPINA4, ARL1, TF, HK2, SCG3, MBD4, TIMP1, SF1, COL6A1, STOM, NCR1, DEPP1, PPID, RFK, VWC2, ELK3, C14orf180, GSTP1, VIT, S100A11, HSPA6, CDC37, JAK2, SAA1, GGA3, NRSN1, SNRPA, ABL1, KLK11, IL11, IL21, TNFRSF9, DYRK3, F9, RIDA, CHRDL1, NISCH, BST1, IL5RA, PIANP, DHH, CBLN4, RPS3, HDGFL2, SIRT2, USP21, ENTPD3, SGCB, CRISP2, MAPK12, LIFR, GRB14, TOM1L1, CD200R1L, PGK1, NDC80, SERPINE2, CRELD1, HS3ST3B1, PYY, MYORG, SERPINA7, MAGEA10, TMEM132D, XCL1, LRRC15, C8A, PTH, PSG4, CPNE1, GDI2, GSK3B, FBP1, TNFSF12, TXLNA, PDCD1, B4GALT1, SLC9B2, CHST11, SELE, TYK2, LAMA4, SELP, LGALS7, BCAN, RNASE4, NUCLEOLIN, DNAJB9, LTF, METAP1, YBX2, CLMP, SELL, PI3, PRELP, EIF2B1, CDC25B, STX2, CNTFR, HNRNPC, B4GALT6, PRDX5, FGF5, TG, FCGR2A, CD96, FUT8, LTA4H, EVL, CILP, PTPN4, MMP3, MAGEA3, IL2RG, CCDC80, LY86, COL18A1, THBS1, COX8A, ACP1, PEX39, IDUA, TTL, F11, SLC22A16, SMR3A, PA2G4, CHST6, KREMEN2, CFH, IL4R, CHEK1, FLNA, NPW, C5orf63, CACYBP, BCAR3, ATP5F1B, C1orf56, PRKCG, UNC93B1, TSC22D3, TPM2, CCNH, DKK4, CHIT1, CFB, CCL7, GFRA3, BATF3, HMGB2, CD79A, CTSV, NFASC, PDE9A, B3GAT3, NR1D2, PYGL, SEMA3G, TLN2, C1RL, SGTA, AMN, CA10, C6orf89, PGF, TNFSF15, APOM, TGM3, MAPK8, DEFB104A, S100A6, ADAMTS1, BMX, IFNAR1, CSF1, CNTNAP2, EVA1C, A2M, AKR1C1, PGLYRP1, SUMO3, CCN4, CD177, EHBP1, CGA, AKT2, MAN2B2, SEMA3A, GAS1, TNFSF9, CLU, CKAP2, PIR, EPS15L1, MST1R, LRRK2, WNT7A, GLRX2, PTEN, CISD1, NCF2, COMMD7, GTF2I, SNU13, PLEKHA7, ADAMTS13, ADAMTS6, SYNE2, CFHR5, MSN, IGFBP5, ADA2, ULBP3, ACBD7, STAB1, WDR1, DNAJB2, ECRG4, IL16, CHST2, F3, ITGA2B, IMPDH1, REN, SRSF7, GRB2, IGFBP6, MFAP2, NOTCH2, HAPLN1, HTN1, UBQLN4, DYNLRB1, CD274, SMIM9, JAM2, B3GNT8, FAM107A, KIF16B, LRPAP1, PXYLP1, MPZ, SNRPF, IL3, ADAM11, CD226, EPHA3, HAVCR2, RBM3, ECM1, HMGN1, LSAMP, S100A9, SCP2D1, JAML, C9, AURKB, CNDP2, HPX, GGH, FKBP7, CAMK1, FCRL6, CIRBP, PLAT, EPHB3, ASMTL, TPST1, FGF2, MRC1, CSF2RB, CD163, SUN5, CXCL5, BRF1, GFRA2, UNC5C, IL27RA, PMEL, SPOCK1, ST6GALNAC3, S100A12, NQO1, IRF2, GABARAPL2, HIBADH, DPT, SLITRK3, MLN, CEL, CBL, KREMEN1, OPCML, IGFBP4, PRSS3, B3GNT2, TGFBI, MMP1, CLEC11A, CDHR5, KLRF1, TNFAIP6, RNF8, PRKAA1, KLK8, CAMK1D, NCR2, NPC2, CHCHD10, NCAM2, LILRB4, CCL3L3, IGFBP3, OMD, LRRC74A, DHX38, CSF3R, CCL8, CKM, FGF1, IL1RAP, GPC2, FCRL3, TNFSF11, NAAA, NANOG, CLEC4M, B2M, FAM107B, GABARAPL1, NAGPA, MMP2, PCYOX1L, LILRA6, CSGALNACT2, CSMD1, MTPAP, THBS4, LMAN2L, CHI3L1, PRKCI, RACGAP1, DVL2, ISM1, PRKCD, ARHGEF10, QSOX1, OBP2B, CD40, LMNB1, AKT3, AMY1A, PPT1, TGFB1, CRISPLD2, BMP6, STK17B, DAPK2, DUSP3, DNAJC30, SUSD2, CLEC4E, ARFIP2, CHST1, EFNA4, POMC, ADAMTS4, DLK1, IGF1R, HIPK3, FGF6, ATP1B2, EPHA10, GORAB, CD4, MMP7, CNTN4, FGF7, ZNF276, RBP4, KIN, FYN, GDF9, IGFL4, GJA1, SIGLEC14, RARRES1, GPC1, LRRN1, BACH1, RAD23B, VSIR, NR1H2, GREM2, ECE1, DEAF1, IL33R, CMPK1, SERPINA10, NCAM1, C17orf78, CD55, TIGAR, FCGR1A, NR1D1, HSPB1, RRM1, CST6, CA2, GUCA1A, SEZ6L2, GCNT4, RPS6KA3, WFIKKN2, MPL, THYN1, ANXA2, GGA1, SEMA3C, SPHK2, KYNU, VTN, CP, CREBBP, SPHK1, CFD, MUC1, IL11RA, CST1, TSHB, PSG3, ALDOA, ING1, ADAMTS5, IL17RD, ICAM1, IL13RA1, CLIC1, MSTN, NOTCH1, GPX7, RPS3A, SEC13, HSP90B1, ERH, MAPKAPK5, FCER2, FAM3D, IL25, FGFR3, MICA, PDGFB, HSPA1L, KYAT3, GPHA2, MET, EMC4, DDX19B, TNC, GRAMD1C, FASLG, GHR, FHIT, DLL1, CDH1, NRBP1, EIF1AX, BMP7, CD63, SERPINA6, GALNT16, LCK, VAPA, CCL20, ARSB, LGALS8, BMP1, PAK3, JAG2, TLL1, EEF1B2, ADAM15, UGT1A6, MGA, RTN4R, MANSC4, CLK2, GNS, EIF5A, FSHB, DCBLD2, ADIPOQ, EMILIN3, DPEP2, TNFRSF10A, BTK, MAPK9, NFE2L1, ERAP1, PPIL2, IL15RA, SEMG1, MSLN, RELT, PF4, FLRT3, LRRC19, MAP2K1, DHFR, ACE2, KLK5, EPHB4, PLA2G5, CXCL11, BCL2A1, RFESD, CA13, CGREF1, ANGPTL3, DKKL1, CA7, TNS4, CST5, SIGLEC7, BCL2, HSPA8, NTRK3, RPS6KA5, EFNB1, NXPH1, ACVR1B, AGT, PCOLCE, TYRO3, KIR3DL2, FOLH1, PARK7, PTK6, UBB, CRYZL1, UBE2V1, FGF4, EPHA5, MMP10, POSTN, CXCL1, TNFRSF14, KITLG, VARS1, CCL22, MCFD2, SH2D1A, TPI1, GRN, EFNA5, RBM23, GALP, CLEC12A, BDNF, HINT1, TBP, RRM2B, EDA, PIK3CA, IFNGR1, FGF23, PALS2, FGF19, LRP8, IL2, APOB, ROBO3, ADGRG5, TNFRSF11B, VEGFC, TST, TNFRSF6B, HGFAC, CDH7, KAT6A, OSM, FCRL1, BLVRA, APCS, HMOX2, TNFRSF12A, FGF18, COL9A2, GNLY, SH3BP2, PSMD5, EBI3, ULBP1, CLEC7A, PEBP1, CYCS, DEFB128, IL1RAPL2, TEPSIN, IDS, PGD, TXNDC5, EPOR, CFI, CXCL3, CCL13, A1CF, IL18R1, CA4, AKR1A1, EPHB6, MDH1, IGBP1, PTN, GFRAL, CANX, IGFBP7, SEMG2, TMEM132A, NQO2, IGDCC4, ITGA1, CTRL, F10, ICOS, IL36A, PTPN6, SEL1L2, PABPC3, TOR1AIP1, MATN2, CSK, SWAP70, MMP13, SERAC1, MINPP1, MRPL33, REG4, KCNAB2, EPB41, IRAG1, SLC35G2, RDH16, CDON, LRRTM1, CTXN3, BMP10, MAPK11, NPPA, XRCC4, C1S, PDE6D, ZNF175, HPGD, MFRP, ARG1, IL6, HMGB3, OLA1, IL36R, ROR1, CRABP1, LAMTOR3, RB1, PRKCQ, PIK3C2A, PCNA, NTN1, C1R, TAPBPL, CCL25, CKB, ARHGDIA, ERO1A, CSNK1G2, NT5C, RAN, ANXA1, CTF1, AGER, NOTCH3, SIGLEC12, DMPK, SPAG11B, UFM1, HSD17B1, RPS7, ASPH, C1GALT1C1, GEM, KIR2DL4, PRDX1, C1QA, CCL23, NPTX2, TP53I11, MANSC1, PPA1, CLEC3B, MGAT2, PDGFD, SFRP1, AREG, RNASE2, DIMT1, CTSC, CCDC126, EPO, SIGLEC8, GLT8D1, CA5A, IKBKG, SHC1, COL1A1, ARL11, PCSK9, UBTD2, XG, ERBB3, GALNT1, RAC3, APAF1, CTBS, STIM1, LILRA5, NEO1, PAK4, HTRA2, GABBR2, MCEMP1, CAMK2D, UPK3BL1, LTA, PGRMC2, LCN10, APBB2, ETS2, EXTL2, SNCA, FLRT1, ENO2, TNFSF14, EIF4A3, SLAMF7, AMBP, CD14, SERPINF1, INS, LIN7B, HAMP, ERP29, PLA2R1, TBK1, CNDP1, KLK6, NPPB, NAT14, DNAJB1, RPRD1A, RBP7, IL12B, PSMD7, FOXJ2, FGA, FSTL1, IFNL1, RUNX3, ARPP19, COTL1, RPS6KA6, ASPN, NPIPB4, HNF4A, EIF4B, MATK, IGFBP2, PRDX6, TNFSF13B, PRH1, METTL1, IGDCC3, CD33, FLRT2, ANP32B, TMEM230, LGALS3, ELK1, AIF1, GRK2, ICAM2, ITSN1, SPINT3, TNFRSF8, KLK12, KLK7, TFPI, XRCC6, UBE2D4, DBNL, BSG, BUB1, MATN4, ANGPT2, TPPP2, EPHA2, SMC3, GDF15, S100A5, ZHX3, PCDHB4, NTF4, PKM, AURKA, RLBP1, ASAP2, SMPDL3A, PCDHA7, FABP3, BIRC3, LRP1B, DCN, PSME1, ABO, RAET1E, SHISA3, SERPIND1, MATN3, PKLR, GNRH1, HLA-DMA, SFTPD, CEACAM1, SEC11C, ARFGAP2, GCKR, TNFRSF13B, HNRNPA2B1, LTBR, DDC

Column: EMS118445-supplement-Supplementary_Tables.xlsx-TableS26_protein-mapping-Unnamed_5
Genes (57): ADM, ANGPTL3, GP5, B2M, BCHE, AMBP, CXCL16, IGF1, CCL2, MMP8, SERPINA10, MCAM, CD14, KLKB1, CNTN1, SERPINE1, ADAM15, SAA1, MPO, NCAM1, GRN, IGFBP1, GAPDH, APOB, CRP, REG1A, APOA1, CD40LG, NRCAM, PON1, LDLR, CD163, CD5L, GDF15, IGFBP2, CXCL12, HPX, MMP9, CLEC3B, CLU, COL18A1, FGF23, VEGFA, IGFBP3, EFEMP1, LPA, DPP4, TIMP1, SELP, AGER, CDH13, PMP2, FGG, C2, IL6ST, TSC22D3, PPBP
